Source: Rummagene, which extracts columns of genes from supplementary tables. Genes are given as human symbols even where the study used another organism, and not in the table's order.

Genes (6): CD274, CD5, CD8A, CXCR4, MTOR, TP53
Column: 3276925.f1.docx-0-Antigen
Caption: Supplementary Tables. Table S1: list of antibodies. Table S2: results of gene set enrichment analysis (c2.all.v7.2.symbols.gmt). Supplementary Figure. Figure S1: relation between CXCR4 expression and macrophage M1 infiltration.Low CXCR4 expression group harbored a higher level of M1 macrophage infiltration (P < 0.001)  Click here for additional data file

Paper: PMC9239773
